Paper: PMC9602476
Gene lists read by software from the paper's tables and supplementary files (Rummagene). Names were converted to human gene symbols, whatever the organism studied; row order is not kept.

Column: spectrum.00753-22-s0002.xlsx-LFQ_quantified_MPO_samples-Gene_names
Genes (22): AZU1 CALML5 CASP14 CTSG DCD DSC1 DSG1 DSP ELANE GGCT GGH GRN JUP KPRP LCN2 LTF LYZ MPO PRSS57 RNASE3 S100A9 TGM3

Column: spectrum.00753-22-s0002.xlsx-Protein_groups_MaxQuant_output-Gene_names
Genes (55): AKAP6 ARG1 AZU1 CALML5 CASP14 CSTA CTSG DCD DSC1 DSG1 DSP ELANE EPX FABP5 FLG2 GAPDH GAR1 GGCT GGH GRN GSDMA HRNR JUP KPLCE KPRP KRT1 KRT10 KRT14 KRT16 KRT17 KRT4 KRT5 KRT6A KRT6B KRT77 KRT78 KRT80 KRT82 KRT9 LCN2 LGALS7 LTF LYZ MELTF MPO PKP1 PRSS1 PRSS57 PTK2B RNASE3 S100A8 S100A9 SERPINB12 TGM3 TXN

Column: spectrum.00753-22-s0002.xlsx-Citr_R_sites__MaxQuant_output-Gene_names
Genes (10): AZU1 CASP14 KRT1 KRT10 KRT14 KRT5 KRT9 LTF MELTF MPO
